Paper: PMC6292005
Gene lists read by software from the paper's tables and supplementary files (Rummagene). Names were converted to human gene symbols, whatever the organism studied; row order is not kept.

Column: 13046_2018_974_MOESM1_ESM.docx-0-Gene
Caption: one initial cycle at 95 °C for 2 min followed by 40 cycles of **1**  Table S1. Primers used in this study. (DOCX 358 kb)
Genes (30): GFPT1 PGD TKT ALDOA GAPDH GLS HK2 G6PD GLUD1 GPT2 TALDO1 MYC PFKL PSAT1 PDK1 PGAM2 GOT1 PIGQ LDHA PGK2 TPI1 RPIA GRINA ENO1 SLC1A5 RPE PKM GOT2 SLC2A1 PGLS
